Gene lists read by software from the paper's tables and supplementary files (Rummagene). Names were converted to human gene symbols, whatever the organism studied; row order is not kept.

Genes (10): F10 ATP5PF F5 F2 F11 F3 F7 F8 F12 F9
Column: ijpr-16-1349.nxml--Unnamed_0
Caption: The physical properties of the prepared tablets are presented in **Table 7**  Physical properties of on trial formulations (All values are expressed as mean ± SD)F1F2F3F4F5F6F7F8F9F10F11F12F13 *F14*F15 *

Paper: PMC5843298
